Paper: PMC5885065
Gene lists read by software from the paper's tables and supplementary files (Rummagene). Names were converted to human gene symbols, whatever the organism studied; row order is not kept.

Column: fpsyg-09-00427.nxml--Items_1
Caption: Table **3**  Standardized factor loadings for the ALS-18 items (n = 494)ALS4ALS8ALS9ALS11ALS14
Genes (7): TARDBP OPTN PFN1 ALS2 UBQLN2 SIGMAR1 CHMP2B
